Paper: PMC10042326 (part 3 of 4)
Source: Rummagene, which extracts columns of genes from supplementary tables. Genes are given as human symbols even where the study used another organism, and not in the table's order.

Column: Table_9.XLSX-Downregulated_gene_lists-Unnamed_3
Caption: (**Supplementary Table S9**)  Click here for additional data file
Genes (2184): A1CF, A4GALT, AAK1, AASS, ABAT, ABCA2, ABCA5, ABCB11, ABCC2, ABCC6, ABCD2, ABCG2, ABCG4, ABHD10, ABHD17B, ABI1, ABO, ABTB2, ACAA1, ACACB, ACADL, ACADM, ACADSB, ACAT1, ACBD4, ACE, ACE2, ACKR3, ACO1, ACOT11, ACOX2, ACRV1, ACSBG2, ACSF2, ACSL1, ACSM3, ACSM5, ACSS3, ACTL6B, ACTN3, ACVR1B, ACY1, ADAM11, ADAM20, ADAM23, ADAM30, ADAM7, ADAMTS12, ADAMTS8, ADARB2, ADCY1, ADCY8, ADD1, ADD2, ADGB, ADGRA3, ADGRL3, ADH5, ADH6, ADI1, ADIPOQ, ADIPOR2, ADK, ADM2, ADRA1A, ADRA1B, ADRA1D, ADRA2C, AFDN, AFF2, AFF3, AFF4, AFG3L2, AFM, AFP, AFTPH, AGAP1, AGAP2, AGL, AGPAT3, AGRN, AGTPBP1, AGXT, AHCTF1, AHCY, AHCYL2, AHDC1, AHSP, AICDA, AIF1, AIMP1, AIRE, AKAP1, AKAP11, AKAP4, AKAP6, AKAP7, AKAP8, AKIRIN1, AKR1C4, AKR7A3, AKT2, ALAD, ALB, ALDH1B1, ALDH1L1, ALDH2, ALDH3A1, ALDH3A2, ALDH3B1, ALDH4A1, ALDH5A1, ALDH6A1, ALDH8A1, ALDOB, ALDOC, ALOX15, ALOX15B, ALPG, ALPL, ALPP, ALX1, AMBN, AMFR, AMHR2, AMN, AMOTL2, AMT, ANG, ANGPTL3, ANK2, ANKEF1, ANKRD10, ANKRD17, ANKRD28, ANKRD46, ANKRD55, ANKS1A, ANKS1B, ANXA9, AOX1, AP1AR, AP1M2, AP3B1, APBA1, APC, APCS, APOA1, APOA2, APOB, APOBEC1, APOC3, APOC4, APOE, APOH, APOLD1, APOM, APPBP2, AQP2, AQP6, AQP7, AQP8, ARB2A, ARC, ARFIP1, ARG2, ARHGAP19, ARHGAP24, ARHGAP32, ARHGAP33, ARHGAP35, ARHGAP5, ARHGEF16, ARHGEF28, ARHGEF4, ARID5B, ARIH2, ARL15, ARL3, ARMCX2, ARNT, ARR3, ARSF, ART1, ART3, ART4, ARTN, ASAP3, ASB1, ASB13, ASB4, ASB8, ASCL1, ASCL3, ASIC1, ASIC4, ASPA, ASPH, ASS1, ATF6B, ATG14, ATM, ATP10B, ATP11A, ATP12A, ATP2A1, ATP2C2, ATP4B, ATP6V0A4, ATP6V0E2, ATP6V1A, ATP6V1B1, ATP6V1G2, ATP9A, ATRN, ATXN10, ATXN7, ATXN7L1, AUH, AURKC, AUTS2, AVPI1, AXIN1, AZGP1, AZI2, B3GALNT1, B3GALT1, B3GALT2, B3GALT5, B3GNT3, B3GNT4, B4GALT6, BACE1, BAG3, BAHCC1, BAIAP2, BAIAP3, BANK1, BBOF1, BBOX1, BBS1, BCAM, BCAN, BCAR3, BCAS3, BCKDHB, BCL2, BCL2L1, BCL2L13, BCL2L14, BDH1, BDH2, BEST2, BHMT, BHMT2, BICRA, BICRAL, BIK, BIN1, BLTP1, BLTP3B, BMP5, BMP7, BMP8A, BMP8B, BMPR1A, BMPR1B, BMX, BNIP3L, BPHL, BPIFA1, BRINP2, BRME1, BST1, BTBD2, BTG2, BTG3, BTN1A1, BTNL2, C10orf95, C11orf16, C11orf71, C19orf73, C1orf105, C1orf115, C1orf21, C2orf72, C5, C6, C6orf15, CA1, CA12, CA14, CA2, CA3, CA7, CA9, CAB39L, CABP5, CACNA1D, CACNA1E, CACNA1H, CACNA1I, CACNA2D1, CACNB2, CACNB4, CACNG2, CACNG3, CACNG4, CACNG5, CACTIN, CALB1, CALB2, CALCA, CALCOCO1, CALML3, CALML4, CAMK2B, CAMK2G, CAMK4, CAMSAP2, CAND1, CAPN11, CAPN5, CAV3, CAVIN2, CBFA2T2, CCDC102B, CCDC106, CCDC170, CCDC177, CCDC25, CCDC30, CCDC33, CCDC6, CCDC7, CCDC91, CCKAR, CCKBR, CCL1, CCN5, CCNG1, CCNL1, CCR4, CCT6B, CD164, CD46, CD5, CD6, CD69, CD83, CDC42EP2, CDC42EP4, CDC50A, CDC50B, CDH1, CDH15, CDH18, CDH8, CDH9, CDHR2, CDHR5, CDK14, CDK18, CDK5R2, CDK5RAP2, CDKAL1, CDKL2, CDKL5, CDKN2AIP, CDS1, CDSN, CDX4, CEACAM7, CEBPB, CEBPD, CEL, CELSR1, CELSR3, CEMIP2, CENPO, CEP104, CER1, CES2, CES3, CETN1, CFAP68, CFAP74, CGA, CHAC1, CHAF1B, CHD2, CHD5, CHERP, CHGB, CHI3L1, CHIC2, CHL1, CHN2, CHP2, CHRM2, CHRM4, CHRM5, CHRNA3, CHRNA4, CHRND, CHST5, CHUK, CIDEA, CILK1, CIRBP, CISH, CITED2, CLASP2, CLCA1, CLCN1, CLCN6, CLCNKB, CLDN15, CLDN8, CLINT1, CLIP1, CLIP4, CLPS, CLSTN2, CNGA3, CNGB3, CNIH3, CNNM1, CNNM2, CNTF, CNTFR, CNTNAP2, COBL, COBLL1, COL14A1, COLEC11, CORIN, CORO2A, COX11, CPB2, CPLX2, CPN1, CPN2, CPNE3, CPNE6, CPSF7, CPZ, CR1, CR2, CRABP1, CRADD, CRB1, CRCP, CREB3L1, CREBL2, CREBZF, CRH, CRIM1, CRISP1, CRISP2, CRISPLD2, CRTC1, CRX, CRY2, CRYAA, CRYBG2, CRYGB, CRYL1, CRYM, CRYZ, CSHL1, CSN3, CSPP1, CST8, CTAGE1, CTF1, CTH, CTNNB1, CTNNBIP1, CTNND1, CTSV, CUBN, CUL5, CWH43, CXCL14, CXXC4, CYB5A, CYFIP2, CYP11B1, CYP1A2, CYP27B1, CYP2A13, CYP2B6, CYP2C18, CYP2C8, CYP2C9, CYP39A1, CYP3A4, CYP3A43, CYP3A5, CYP3A7, CYP4A11, CYP4F2, CYP4F3, DAB2, DAO, DAPK1, DBH, DBP, DCAF1, DCAF8, DCBLD2, DCC, DCN, DCT, DCTN4, DCUN1D2, DCXR, DDAH1, DDB1, DDC, DDIT4, DDX25, DECR2, DEFA6, DEFB1, DENND4C, DEPP1, DEPTOR, DGKB, DHRS11, DHRS12, DHRS3, DHTKD1, DHX32, DIO1, DIO2, DIO3, DIP2C, DIXDC1, DLAT, DLEC1, DLG2, DLG5, DLGAP2, DLK2, DLL3, DLX4, DMC1, DMD, DMTN, DMWD, DMXL1, DNAAF1, DNAAF8, DNAH17, DNAH3, DNAI2, DNAI4, DNAJB1, DNAJB4, DNAJC12, DNAJC16, DNAJC24, DNAJC28, DNAJC6, DNASE1, DNMT3L, DNPH1, DOCK1, DOCK3, DOCK9, DOP1A, DPEP1, DPF3, DPP6, DPPA4, DPT, DPYS, DRD1, DRD2, DRD3, DRP2, DSC3, DSG3, DSPP, DSTYK, DTNA, DTNB, DTX3, DUS4L, DUSP1, DUSP2, DYNC2H1, DZANK1, DZIP3, EAF2, EBF2, ECHDC1, ECHDC3, ECHS1, ECI2, ECM2, EDA, EDAR, EDDM3A, EDDM3B, EDIL3, EEF1A2, EEF1AKMT3, EEIG1, EFCAB14, EFCAB6, EGF, EGFL6, EGFR, EGR1, EGR4, EHBP1, EHF, EHHADH, EIF5, ELAVL4, ELF5, ELK1, ELK4, ELL, ELL2, ELOA2, ELOVL4, EML4, EMX2, EN2, ENDOU, ENOPH1, ENOX2, ENPP4, ENTPD2, ENTPD5, EPB41L1, EPB41L3, EPB41L4B, EPB41L5, EPB42, EPCAM, EPCIP, EPHA7, EPHB1, EPHX1, EPHX2, EPM2A, EPO, EPS8L2, EPS8L3, ERBIN, ERCC2, ERCC4, ERLIN2, ESR1, ESR2, ESRP1, ESRP2, ESRRG, ETAA1, ETNK2, ETNPPL, ETV3, EVC, EVI5, EVPL, EYA1, EZR, F10, F11, F7, F9, FA2H, FABP1, FABP7, FAM107A, FAM117A, FAM135A, FAM13A, FAM184A, FAM204A, FAM20B, FAM234B, FAM76A, FAXDC2, FBP1, FBXL5, FBXL7, FBXO17, FBXO21, FBXO3, FBXO34, FBXO40, FDX1, FECH, FEV, FGF5, FGF6, FGFBP1, FGFR2, FGFR4, FGGY, FKBP5, FKBP6, FKBP8, FLRT3, FMO5, FMR1, FN3K, FNDC8, FOLH1, FOSB, FOXA2, FOXE3, FOXF2, FOXG1, FOXI1, FOXN1, FOXN2, FOXO3, FOXRED2, FRMPD1, FRS2, FRY, FSCN3, FSD1, FST, FSTL4, FTCD, FUT6, FXR2, FXYD2, FXYD3, FXYD7, FYN, FZD4, FZD5, FZD7, FZD8, G0S2, G6PC1, GABARAPL1, GABRA1, GABRA2, GABRA4, GABRB2, GABRB3, GABRG2, GABRR2, GAD1, GAD2, GADD45B, GADD45G, GALC, GALNT4, GALR2, GALR3, GAMT, GAREM1, GAS2L1, GAST, GATA6, GATD3, GATM, GBA3, GBF1, GCDH, GCFC2, GCG, GCHFR, GCLC, GCLM, GDAP1, GDF10, GDF2, GDF3, GDF9, GDPD2, GFAP, GFRA3, GFRA4, GGH, GH1, GH2, GHR, GHRH, GHSR, GIPC2, GIPR, GJA1, GJA8, GJB1, GJB3, GJD2, GK, GLB1L2, GLDC, GLI3, GLO1, GLP1R, GLS, GLS2, GLUD1, GLUL, GLYAT, GLYR1, GML, GNAL, GNAQ, GNAT1, GNAT3, GNG13, GNMT, GNRH2, GNRHR, GOLGB1, GOLPH3, GOT1, GP2, GP5, GPA33, GPATCH8, GPBP1L1, GPD1, GPD1L, GPLD1, GPR12, GPR137, GPR15, GPR161, GPR22, GPR3, GPR37L1, GPR75, GPRASP1, GPRC5D, GPT, GPX3, GPX5, GRAMD1C, GREB1, GREB1L, GREM2, GRHL2, GRIA2, GRIA3, GRID2, GRIK5, GRIN1, GRIN2A, GRIN2B, GRM1, GRM6, GRP, GRPR, GSTA1, GSTA3, GSTA4, GSTM4, GSTT4, GTF2F2, GTPBP1, GUCA1A, GUCY2D, GULP1, GYG2, GYPA, GYPB, GYS2, H4C5, H6PD, HAAO, HADH, HAND1, HAND2, HAO1, HAO2, HAP1, HBE1, HBG2, HBS1L, HCN4, HCRTR1, HDAC11, HDAC6, HDHD3, HECW1, HERC3, HFE, HGD, HGFAC, HIF3A, HIGD1A, HILPDA, HIPK1, HIPK3, HLF, HLTF, HMGCS2, HMGN5, HMHB1, HNF1A, HNF4A, HNMT, HNRNPDL, HNRNPL, HOXB1, HOXC8, HOXD13, HP1BP3, HPCA, HPD, HPN, HPS5, HPSE2, HPX, HRG, HRH2, HS2ST1, HSD11B2, HSD17B14, HSD17B2, HSD3B1, HSD3B2, HSDL2, HSF4, HSPA12A, HSPA1L, HSPA2, HSPA4L, HSPA9, HSPB8, HTR1B, HTR1F, HTR2A, HTR3A, HTR4, HTR5A, HUWE1, HYAL4, HYDIN, ICOSLG, ID4, IFNA1, IFNA10, IFNA5, IFNA7, IFT140, IFT22, IFT57, IFT74, IGF1, IGFALS, IL12B, IL13, IL17RC, IL1RAPL1, IL1RAPL2, IL20RA, IL22, IL22RA1, IL23A, IL24, IL25, IL2RA, IL36A, IL36RN, IL5RA, IL6R, IL9, IMPA2, IMPACT, INA, ING2, INHA, INO80B, INO80D, INS, INSL5, INSR, IP6K2, IPCEF1, IPO5, IPO8, IQCH, IQGAP2, IQSEC2, IRAK3, IRF2BP1, IRS2, IRS4, ISCA1, ISOC1, ISOC2, ITCH, ITGA9, ITM2B, ITPKC, ITPR1, ITSN1, IVL, IVNS1ABP, JADE2, JAK3, JARID2, JHY, JOSD1, JPH2, JUNB, JUND, KANK1, KANSL1L, KAT2B, KAT8, KBTBD11, KBTBD4, KCNA4, KCNAB3, KCNB2, KCNC1, KCND3, KCNE2, KCNG1, KCNH6, KCNJ10, KCNJ13, KCNJ16, KCNJ3, KCNK10, KCNK2, KCNK5, KCNMB2, KCNMB4, KCNQ1, KCNS1, KCNV2, KCTD2, KCTD3, KDM2A, KDM3B, KDM4D, KDM5C, KEL, KERA, KHDRBS2, KHK, KIAA0319L, KIF16B, KIT, KL, KLF15, KLF9, KLHL1, KLHL11, KLHL26, KLHL3, KLK1, KLK11, KLK13, KLK14, KLK2, KLK3, KNG1, KPNA5, KRCC1, KRT31, KRT4, KRT6B, KRT75, KRT81, KRTAP1-3, KRTAP2-4, KRTAP5-9, KSR1, KYAT1, L1CAM, L1TD1, L2HGDH, LAMB4, LAMP3, LANCL1, LARP4, LATS1, LBP, LDB3, LECT2, LEFTY1, LENEP, LETM1, LETMD1, LGALS13, LGALS14, LGALS4, LGR4, LGR5, LHPP, LHX1, LIN28A, LIN7A, LIPF, LIPG, LLGL1, LMAN1, LMO1, LMTK2, LMX1B, LONRF3, LOX, LPA, LPIN1, LPL, LRAT, LRBA, LRP2, LRP6, LRPPRC, LRRC1, LRRC15, LRRC19, LRRC2, LRRC3, LRRC36, LRRC61, LRRTM2, LRTM1, LSS, LTA, LUZP4, LY6D, LY6G6C, LYPD3, MAB21L4, MACROD1, MADCAM1, MAF, MAGEA1, MAGEA10, MAGEC3, MAGEL2, MAGIX, MAMLD1, MAN1A1, MAN2A2, MAN2B2, MAOA, MAOB, MAP1A, MAP3K10, MAP3K20, MAP3K9, MAP4K3, MAP6D1, MAP7, MAPK8, MAPK8IP2, MAPK8IP3, MAPRE3, MAPT, MASP1, MASP2, MAST2, MAT2A, MAT2B, MATCAP2, MATR3, MB, MBD2, MBIP, MBNL2, MBTPS1, MBTPS2, MC2R, MC3R, MCC, MCCC1, MCCC2, MCL1, MCM6, MCOLN3, MCPH1, MDFI, MDM2, MED14, MED4, MEGF9, MEPE, MFAP3L, MFSD6, MGAM, MGAT4A, MIA, MIA3, MICU1, MIEF1, MIIP, MINAR1, MINDY3, MLANA, MLXIPL, MME, MMP24, MMP26, MMP28, MOBP, MOCS3, MOS, MPL, MPP2, MPP3, MPZ, MRS2, MRTFA, MS4A2, MS4A5, MSH3, MSH4, MSMB, MSRA, MST1R, MT1E, MT1F, MT1G, MT1M, MT1X, MT2A, MT3, MT4, MTARC1, MTARC2, MTFR1, MTHFD2, MTHFD2L, MTHFR, MTHFS, MTM1, MTMR12, MTMR3, MTNAP1, MTNR1A, MTOR, MUC13, MUC16, MUC2, MUC5B, MVB12B, MVK, MXI1, MYBPC3, MYF6, MYH2, MYL11, MYL5, MYL7, MYO16, MYO1A, MYO1B, MYO3A, MYO5C, MYO7A, MYOD1, MYOG, MYOT, MYOZ3, MYRIP, MYT1, N4BP2L1, NALF2, NCKAP1, NCOA2, NCR1, NCR2, NCS1, NDOR1, NDRG1, NDRG4, NDUFA5, NDUFS4, NDUFV2, NEB, NEBL, NECAB2, NECAB3, NECTIN1, NEDD4L, NEDD9, NEIL1, NEK9, NEU3, NEUROD1, NEUROD4, NEUROD6, NF1, NF2, NFIL3, NFKBIA, NFRKB, NGF, NHERF1, NHERF4, NINL, NIPSNAP1, NKX2-1, NKX2-5, NKX2-8, NKX3-1, NLGN3, NMBR, NNT, NOCT, NOD1, NOL3, NOL6, NOS1, NOS1AP, NOTCH2, NOX1, NOX4, NPAP1, NPAS3, NPC1L1, NPL, NPPA, NPTX1, NPVF, NQO1, NQO2, NR0B2, NR1I2, NR2C2, NR2E3, NR3C2, NR4A1, NR4A2, NR4A3, NRAP, NRG1, NRIP1, NRL, NRXN1, NRXN2, NSD3, NT5M, NTSR2, NUBPL, NUCB1, NUDT4, NUDT6, NUMA1, NUPR1, NXPH4, NXT2, NYX, OAT, OCA2, OCRL, ODAM, ODF1, OGDHL, OLAH, OPA1, OPA3, OPN3, OPRL1, OPRPN, OR10H3, OR10J1, OR12D2, OR12D3, OR1A1, OR1D2, OR1G1, OR2F1, OR2F2, OR2J2, OR2J3, OR2W1, OR3A1, OR52A1, OR5I1, OR7A10, OR7A5, OR7C2, ORM2, OSBP, OSBPL10, OSBPL9, OSGIN2, OTOF, OTOR, OTUD7B, OVOL1, OVOL2, OXSR1, P2RX2, P2RX6, P4HA1, PADI1, PADI3, PAH, PAK4, PAK5, PALS1, PARD6A, PARD6B, PARP16, PATJ, PATZ1, PAX4, PAX6, PAX9, PBLD, PBOV1, PBXIP1, PCCA, PCDHA2, PCDHB1, PCDHGA1, PCDHGB5, PCDHGC3, PCF11, PCIF1, PCK1, PCK2, PCMTD2, PCNP, PCNX4, PCSK1N, PCSK6, PCYT2, PDE10A, PDE1C, PDE3B, PDE4B, PDE4D, PDE7B, PDE8A, PDHA2, PDK1, PDK2, PDK4, PDLIM5, PDXDC1, PDZD2, PDZK1, PDZK1IP1, PEBP1, PECR, PEG10, PELI2, PEPD, PER1, PER2, PER3, PEX14, PEX19, PEX3, PEX5, PEX7, PFKFB1, PFKFB2, PGC, PGCKA1, PGLYRP4, PGPEP1, PGRMC1, PHEX, PHF7, PHGDH, PHKA2, PHKG1, PHOX2B, PHYH, PHYHIP, PIERCE1, PIGB, PIGV, PIGZ, PIK3C2G, PIK3IP1, PIK3R1, PIP, PIP4K2B, PIP4K2C, PIP5K1A, PIPOX, PISD, PITX1, PIWIL1, PJA2, PKD2L1, PKDREJ, PKLR, PKP2, PKP4, PLA2G1B, PLA2G2D, PLA2G3, PLA2G6, PLA2R1, PLAGL2, PLCE1, PLEKHA5, PLEKHF2, PLEKHG3, PLEKHG6, PLG, PLK4, PLP1, PLPPR1, PLSCR4, PMEL, PMM1, PNLIP, PNLIPRP1, PNLIPRP2, PNMA2, PNMA3, PNMT, PNPLA2, PNPLA4, POLD3, PON1, POPDC3, POU6F2, PPA1, PPA2, PPARA, PPARGC1A, PPEF1, PPFIA2, PPM1A, PPP1CB, PPP1R10, PPP1R12B, PPP1R16B, PPP1R26, PPP1R3D, PPP2R1B, PPP2R3A, PPP4R3A, PRAME, PRB4, PRDM1, PRDM11, PRDM12, PRDM16, PRDM9, PRG3, PRKAB1, PRKAB2, PRKACG, PRKAR1B, PRKAR2B, PRKCA, PRKCI, PRKDC, PRKG1, PRKN, PRL, PRLH, PRLR, PRMT8, PRNP, PRODH, PRODH2, PROZ, PRPH, PRPS1L1, PRR15L, PRR4, PRRG2, PRRG4, PRSS12, PRSS16, PRSS21, PRSS8, PRUNE1, PSAT1, PSG11, PSG2, PSG3, PSG4, PSG5, PSIP1, PSORS1C2, PTCH1, PTGDS, PTGER1, PTGER4, PTGFR, PTP4A1, PTPN13, PTPN9, PTPRA, PTPRF, PTPRN, PTPRS, PTPRT, PTPRU, PTPRZ1, PUM1, PUM2, PVALB, PXMP2, QDPR, QTMAN, R3HDM2, RAB11B, RAB11FIP2, RAB11FIP3, RAB11FIP5, RAB17, RAB1A, RAB26, RAB27B, RAB29, RABGGTB, RAD23B, RADX, RAI14, RALYL, RANBP2, RANGAP1, RARB, RASL11B, RAX, RB1CC1, RBBP4, RBBP8, RBFOX1, RBM15B, RBM38, RBPJL, RDH8, RDX, RECK, RENBP, RERE, RETREG1, RFC1, RFXAP, RGS1, RGS12, RGS6, RGS7, RGSL1, RHAG, RHBG, RHCE, RHCG, RHD, RHO, RHOB, RHOBTB2, RHOBTB3, RIC3, RIDA, RIOK3, RIPK4, RIT2, RLBP1, RMND1, RNASE4, RND3, RNF11, RNF114, RNF186, RNF19A, RNF32, RNF38, RNF39, RNF43, RNF5, RORC, RPS6KA5, RREB1, RSBN1, RSPH6A, RTL10, RUNDC3A, RUSF1, RXFP3, S100A1, S100A5, S100A7, S1PR2, SAFB2, SALL1, SALL2, SAMD4B, SARDH, SASH1, SAV1, SAXO6, SCAMP5, SCAPER, SCD5, SCGB1A1, SCMH1, SCN10A, SCN11A, SCN2A, SCN2B, SCN7A, SCRG1, SDC1, SDHAF3, SDHB, SDHD, SEC63, SEMA3C, SEMA6C, SEMA6D, SENP2, SENP6, SENP7, SERINC1, SERPINA4, SERPINA5, SERPINA6, SERPINA7, SERPINF2, SERPINI2, SEZ6L, SF3B4, SFTPB, SFTPC, SFXN1, SGCA, SGCD, SGK2, SGK3, SGMS1, SGPP1, SH2D4A, SH3GL2, SH3GLB2, SH3TC2, SH3YL1, SHANK2, SHBG, SHCBP1L, SHLD2, SHMT1, SIGLEC6, SIK1, SIK3, SIPA1L3, SIRPA, SIRT1, SIRT3, SIRT5, SIX3, SIX6, SLBP, SLC10A1, SLC10A2, SLC11A2, SLC12A3, SLC12A6, SLC13A1, SLC13A2, SLC13A3, SLC13A4, SLC16A2, SLC16A4, SLC17A1, SLC17A3, SLC17A5, SLC19A2, SLC19A3, SLC1A1, SLC1A5, SLC22A1, SLC22A11, SLC22A13, SLC22A14, SLC22A4, SLC22A5, SLC22A6, SLC22A8, SLC25A1, SLC25A10, SLC25A12, SLC25A28, SLC25A40, SLC25A44, SLC26A1, SLC26A3, SLC26A4, SLC27A2, SLC28A1, SLC29A2, SLC2A2, SLC2A4RG, SLC2A5, SLC30A9, SLC34A1, SLC37A4, SLC38A2, SLC38A3, SLC38A4, SLC39A14, SLC39A6, SLC43A1, SLC45A2, SLC47A1, SLC4A4, SLC4A5, SLC5A2, SLC5A5, SLC5A7, SLC66A2, SLC67A1, SLC6A13, SLC6A14, SLC6A15, SLC6A16, SLC6A2, SLC7A10, SLC7A7, SLC7A8, SLC7A9, SLC8A1, SLC8A2, SLC9A2, SLC9A6, SLCO1A2, SLCO4C1, SLIT2, SLITRK5, SMAD4, SMAD5, SMAD9, SMARCA2, SMARCC1, SMARCD1, SMCP, SMO, SMPDL3A, SMR3A, SMYD5, SNED1, SNTA1, SNX27, SNX4, SNX5, SOCS1, SOCS2, SOCS5, SOCS6, SOHLH2, SORBS3, SOS2, SOWAHC, SOX10, SOX15, SOX3, SP1, SP4, SPAG16, SPAG5, SPATA7, SPDEF, SPINK5, SPP2, SPRR1A, SPRR3, SPRYD7, SPSB1, SPTB, SPTBN2, SPTBN4, SPX, SRD5A2, SRGAP2, SRPK1, SS18, SSBP3, SSH3, SSTR2, SSTR4, SSX2IP, ST13, ST18, ST3GAL4, ST7, ST8SIA5, STAB2, STAP1, STBD1, STK24, STK32B, STMN1, STMN4, STRA6, STRN3, STX7, STXBP3, SUCLG1, SUCLG2, SUCO, SUGCT, SULT1A2, SULT1C2, SUOX, SUV39H1, SVEP1, SYBU, SYDE1, SYN2, SYNDIG1, SYNJ2, SYT13, SYT5, TAB1, TAB2, TAC3, TACC1, TACC2, TACR2, TAF1, TAF2, TAS2R1, TAS2R10, TAS2R14, TAS2R16, TAS2R4, TAS2R8, TBC1D13, TBC1D5, TBC1D8B, TBC1D9, TBX10, TBX5, TBX6, TCEA2, TCEAL1, TCL1B, TEAD1, TEC, TEF, TENT5C, TERF2, TERT, TET3, TEX11, TEX13A, TEX2, TF, TFAP4, TFB2M, TFCP2L1, TFDP1, TFDP3, TFF1, TFR2, TFRC, TG, TGFA, TGM4, TGM5, THAP9, THBS1, THBS4, THPO, THRA, TIPARP, TJP1, TJP3, TKFC, TLK1, TLN2, TLX1, TM4SF5, TM7SF2, TMBIM6, TMED5, TMED7, TMEM100, TMEM176A, TMEM254, TMEM35A, TMEM38B, TMPRSS15, TMPRSS2, TMT1A, TNFRSF13B, TNFRSF8, TNKS2, TNN, TNNC1, TNNT2, TNP2, TNPO2, TNS4, TOB1, TOGARAM1, TOLLIP, TOM1L1, TP53TG5, TP73, TPD52, TPPP, TPTE, TRAF4, TRAF5, TRAPPC10, TRAPPC13, TRAPPC6A, TRAPPC8, TRAPPC9, TREH, TREML2, TRHDE, TRIM10, TRIM13, TRIM15, TRIM29, TRIM48, TRPA1, TRPM3, TRPM6, TRPV1, TRPV4, TRPV6, TSC22D2, TSC22D3, TSHB, TSKU, TSN, TSNAX, TSPO2, TSPOAP1, TSPYL1, TSPYL2, TSPYL5, TST, TTC38, TTPA, TUB, TUBAL3, TUBGCP3, TULP4, TUT4, TWSG1, TXNRD2, TYRO3, UBAP1, UBE3A, UBL3, UBOX5, UBQLN3, UCP3, UGT1A8, UGT2A1, UGT2A3, UGT2B28, ULK1, UMOD, UNC119, UNC13A, UNG, UPB1, URI1, USH1C, USP11, USP19, USP2, USP25, USP34, USP46, USP9X, VAC14, VAMP2, VAPA, VAV2, VDR, VGLL1, VIL1, VN1R1, VNN1, VPS13B, VPS13C, VPS13D, VPS52, VSNL1, VTN, VWA8, WASF3, WASL, WBP11, WDFY3, WDR26, WDTC1, WEE1, WIF1, WNT10B, WNT16, WNT3, WNT5A, WWC2, WWOX, WWP1, WWP2, XPNPEP2, XPO7, XYLB, YAP1, YBX2, YEATS4, YES1, YOD1, YY2, ZBTB1, ZBTB14, ZBTB16, ZBTB18, ZBTB22, ZBTB25, ZBTB32, ZBTB38, ZBTB6, ZC3H7B, ZCCHC14, ZCCHC4, ZER1, ZFAND5, ZFAND6, ZFHX4, ZFP2, ZFP30, ZFP36, ZFPM2, ZFR2, ZFYVE9, ZHX3, ZIC1, ZMYM3, ZNF10, ZNF107, ZNF124, ZNF140, ZNF146, ZNF155, ZNF160, ZNF165, ZNF189, ZNF208, ZNF211, ZNF214, ZNF219, ZNF230, ZNF277, ZNF280A, ZNF292, ZNF318, ZNF331, ZNF358, ZNF391, ZNF395, ZNF43, ZNF430, ZNF510, ZNF512B, ZNF609, ZNF639, ZNF671, ZNF747, ZNF76, ZNF771, ZNF821, ZNF839, ZNF85, ZNF93, ZNRF4, ZP2, ZSCAN5A, ZXDC

Column: Table_2.XLSX-XBP1_ATF6_and_KEGG-S2_Table_XBP1_ATF6-inducible_mRNAs_proteins_and_KEGG_Qiagen_ER_genes
Caption: other ER-related genes (29), and in the Qiagen human UPR PCR Array (PAHS-089Z, Qiagen) (**Supplementary Table S2**)  Click here for additional data file
Genes (624): AARS1, ABCA5, ACTN1, ACTN4, ACTR2, AGK, AKAP9, ALDOA, ALG2, AMD1, AMOT, ANAPC7, ANG, ANKRD31, ANKRD34B, ANP32B, ANXA1, ANXA4, ANXA5, ANXA6, AP3D1, ARCN1, ARF4, ARFGAP3, ARFGEF3, ARL1, ARL17A, ARL5B, ARMCX3, ARPC1A, ARRDC3, AS3MT, ASF1B, ATAD2, ATF2, ATF7IP2, ATG2B, ATP1A1, ATP2A2, ATP5F1B, BAHD1, BET1, BHLHE40, BLM, BLOC1S6, C12orf57, C5orf24, CA2, CAAP1, CADPS2, CALD1, CALR, CALU, CAMTA1, CANX, CASP8AP2, CC2D2A, CCDC18, CCDC181, CCDC186, CCDC32, CCNC, CCNE1, CCNYL1, CCT2, CCT3, CCT5, CCT6A, CCT7, CCT8, CDC6, CDK11B, CDR2, CENPU, CEP57, CEP70, CERK, CETN2, CISD2, CKAP2, CLCC1, CLNS1A, CLTC, CLU, CNN2, CNOT3, CNOT6, COCH, COG3, COL14A1, COPA, COPB1, COPB2, COPE, COPG1, COPG2, COPS6, COQ5, COQ7, CREB3L2, CRELD1, CRELD2, CSE1L, CSNK2A1, CTBP2, CTR9, CTSD, CYP4X1, DAD1, DCK, DCUN1D4, DDIT3, DDOST, DDX1, DDX21, DDX3X, DDX49, DERL2, DHFR, DNAJB11, DNAJB9, DNAJC10, DNAJC12, DNAJC3, DNMT3B, DPAGT1, DRC8, DTWD2, DXO, DYNC1H1, EAF2, EBAG9, EBNA1BP2, ECHS1, ECI2, ECPAS, EDC4, EDEM1, EDEM2, EDEM3, EEF1A1, EEF1A2, EEF1G, EEF2, EHD1, EIF2AK3, EIF2D, EIF3E, EIF3F, EIF3I, EIF3M, ELOVL2, ENTPD7, ENTREP1, EPHA7, EPS15, ERAP2, ERBIN, ERLEC1, ERO1B, ERP44, ESRP1, ETFA, ETV1, EZR, FAM3C, FANCL, FAR1, FAR2, FASN, FBXO16, FBXO25, FBXO5, FICD, FIGN, FKBP11, FKBP14, FKBP2, FKBP3, FLNA, FMR1, FNDC3A, FNDC3B, FXR1, GALK2, GALNT1, GANAB, GART, GBF1, GCH1, GCN1, GDI2, GFPT1, GFPT2, GIGYF2, GLCE, GLIPR2, GLOD4, GLRX, GMPPA, GMPPB, GNL3, GOLGA5, GOLGB1, GOLT1B, GOPC, GORASP2, GOT1, GPHRA, GPHRB, GPR155, GRM8, GSTP1, GTF3C3, GZF1, H2BC18, HABP4, HDLBP, HEMK2, HERPUD1, HIBADH, HID1, HMGCR, HMGCS1, HNRNPA2B1, HNRNPH1, HNRNPH2, HNRNPK, HNRNPM, HOOK1, HSD17B10, HSD17B7, HSP90AA1, HSP90AB1, HSP90B1, HSPA13, HSPA1A, HSPA1B, HSPA5, HSPA8, HSPD1, HUWE1, HYOU1, IARS1, IBTK, IDI1, IFT81, IKBIP, ILF3, ILRUN, INSIG1, INTS2, IPO5, IQGAP1, IRAK4, KDELR3, KDM3B, KIFAP3, KNTC1, KPNA2, KPNB1, KRT18, KRT8, LACTB2, LARP1B, LCP1, LDHA, LIPA, LMAN1, LOX, LRPPRC, LRRC59, LRRCC1, LRRFIP1, LRRTM2, LTN1, LYSMD3, MAGT1, MAN1A1, MAN1A2, MANF, MAP1B, MAP3K8, MARCKS, MBNL2, MCEE, MCFD2, MCM3, MCM4, MCM5, MCM6, MCM7, MCTP2, MDH2, MED31, MGAT2, MIA3, MICAL2, MIMS2, MIS12, MIS18A, MLEC, MLKL, MMS19, MON2, MORF4L2, MPV17L2, MRPS25, MSTO1, MTDH, MTERF4, MTFR1, MTHFD2, MYADM, MYBBP1A, MYDGF, MYH10, MYH9, MYL12B, N4BP2, NANS, NBEAL1, NBPF15, NCAPG2, NCK1, NECAP2, NEDD4, NFKBIZ, NFXL1, NOL7, NPC2, NPM1, NPTN, NRBP1, NSDHL, NSMCE4A, NUCB2, NUCLEOLIN, NUDT12, NUDT4B, NUS1, OAT, ODR4, OS9, OSBP, OSTC, OSTM1, P4HB, PABPC1L, PAIP2B, PAPSS2, PARK7, PARP1, PCNX3, PDCL3, PDE4DIP, PDIA3, PDIA4, PDIA5, PDIA6, PDPK1, PDXK, PEX19, PGM3, PHB1, PHF19, PIBF1, PIEZO2, PIM2, PIN1, PJA2, PKD2, PKM, PLA2G7, PLEKHA6, PLK1, PLPP5, PMP22, PNP, PNPLA8, POLA1, POLE4, PPIB, PPIP5K2, PPME1, PPP1CB, PPP2R1B, PPP4C, PRDM4, PRIM1, PRKCZ, PRKDC, PRRC1, PSMA4, PSMA5, PSMC4, PSMD14, PSMD2, PSME1, PTGES3, PUS7L, PYGL, RAB1A, RAB5A, RAB6C, RABAC1, RACK1, RAD50, RADX, RANBP1, RAPGEF2, RBBP7, RBM15B, RCAN3, REPS2, REXO4, RFC3, RHOQ, RNF128, RNF148, RPL13A, RPL4, RPL5, RPL7, RPLP0, RPN1, RPN2, RPS12, RPS15, RPS16, RPS17, RPS19, RPS2, RPS25, RPS3, RPS3A, RPS4X, RPS5, RPS6KA6, RPS7, RPS8, RPS9, RRBP1, RTCB, RTF2, RTRAF, RUMY4, RUVBL1, RWDD2A, SAAL1, SCCPDH, SCFD1, SDF2L1, SDR39U1, SEC11C, SEC13, SEC23A, SEC23B, SEC24A, SEC24C, SEC24D, SEC31A, SEC61A1, SEC61B, SEC61G, SEC62, SEC63, SEL1L, SELENOK, SELENOS, SERP1, SETD9, SETX, SF3B3, SFR1, SGK3, SHC1, SHCBP1, SHFL, SLC10A7, SLC13A4, SLC1A4, SLC25A4, SLC25A5, SLC25A6, SLC30A7, SLC33A1, SLC35B1, SLC38A2, SLC39A14, SLC50A1, SLC5A3, SLC7A1, SLC7A11, SLC7A5, SLC7A8, SLFN11, SMC1A, SMC3, SNCA, SND1, SPCS2, SPCS3, SQLE, SRM, SRP19, SRP54, SRP68, SRPRA, SRPRB, SSR1, SSR2, SSR3, SSR4, STAG2, STARD4, STARD5, STAU2, STC2, STEAP3, STOX2, STT3A, STT3B, STX3, SUCO, SUGT1, SULF1, SUPT16H, SURF4, SYNCRIP, SYVN1, TAGLN2, TASP1, TBC1D8B, TCAF1, TCP1, TCTN2, TES, TFAM, TFRC, THAP5, TIAL1, TIFA, TIMM17A, TJP2, TKT, TLN1, TM9SF1, TM9SF3, TMC3, TMED10, TMED2, TMED5, TMED7, TMED9, TMEM214, TMEM263, TMEM31, TMEM39A, TMEM41B, TMEM50B, TMF1, TMPO, TNPO1, TOP1MT, TPP2, TPT1, TRAM1, TRIM27, TRIM5, TSLIG1, TSPAN13, TSPYL2, TST, TTC17, TTC3, TTLL7, TUBA1B, TUBB2B, TUBB4B, TXNDC11, TXNDC15, TYMS, UAP1, UBA1, UBA5, UBE2D4, UBE2J1, UBE2O, UBN2, UCHL1, UFM1, UGDH, UGGT1, UGP2, USO1, USP28, USP32, UTRN, VCP, WARS1, WDR62, WIPI1, XBP1, YDJC, YIPF5, YIPF6, YWHAB, YWHAZ, ZBTB5, ZFAND2A, ZFP28, ZMYM4, ZMYND11, ZNF165, ZNF184, ZNF300, ZNF555, ZNF608, ZNF70, ZNF740, ZNF75D, ZNF841, ZRANB2

Column: Table_2.XLSX-XBP1_ATF6_and_KEGG-Unnamed_1
Caption: other ER-related genes (29), and in the Qiagen human UPR PCR Array (PAHS-089Z, Qiagen) (**Supplementary Table S2**)  Click here for additional data file
Genes (203): AMFR, ATF4, ATF6, ATF6B, ATG12, ATXN3, ATXN3L, BAG1, BAG2, BAK1, BAX, BCAP31, BCL2, BECN1, CALR, CANX, CAPN1, CAPN2, CASP12, CCT4, CCT7, CEBPB, CEBPZ, CKAP4, CREB3, CREB3L3, CRYAA, CRYAB, CUL1, DAD1, DDIT3, DDOST, DERL1, DERL2, DERL3, DNAJA1, DNAJA2, DNAJB1, DNAJB11, DNAJB12, DNAJB2, DNAJB9, DNAJC1, DNAJC10, DNAJC3, DNAJC4, DNAJC5, DNAJC5B, DNAJC5G, EDEM1, EDEM2, EDEM3, EIF2A, EIF2AK1, EIF2AK2, EIF2AK3, EIF2AK4, EIF2S1, ERLEC1, ERN1, ERN2, ERO1A, ERO1B, ERP29, ERP44, FBXO2, FBXO6, GANAB, GANC, HERPUD1, HSP90AA1, HSP90AB1, HSP90B1, HSPA1A, HSPA1B, HSPA1L, HSPA2, HSPA4, HSPA4L, HSPA5, HSPA6, HSPA8, HSPBP1, HSPH1, HTRA2, HTRA4, HYOU1, INSIG1, INSIG2, LMAN1, LMAN1L, LMAN2, MAN1A1, MAN1A2, MAN1B1, MAN1C1, MANF, MAP1LC3A, MAP1LC3B, MAP2K7, MAP3K5, MAPK10, MAPK8, MAPK9, MARCHF6, MBTPS1, MBTPS2, MOGS, NFE2L2, NGLY1, NPLOC4, NSFL1C, NUCB1, OS9, P4HB, PDIA3, PDIA4, PDIA6, PFDN2, PFDN5, PLAA, PPIA, PPP1R15A, PREB, PRKCSH, PRKN, RAD23A, RAD23B, RBX1, RNF139, RNF185, RNF5, RPN1, RPN2, RRBP1, SAR1A, SAR1B, SCAP, SEC13, SEC23A, SEC23B, SEC24A, SEC24B, SEC24C, SEC24D, SEC31A, SEC31B, SEC61A1, SEC61A2, SEC61B, SEC61G, SEC62, SEC63, SEL1L, SEL1L2, SELENOS, SERP1, SIL1, SKP1, SREBF1, SREBF2, SSR1, SSR2, SSR3, SSR4, STT3A, STT3B, STUB1, SVIP, SYVN1, TCP1, TOR1A, TRAF2, TRAM1, TUSC3, TXNDC5, UBE2D1, UBE2D2, UBE2D3, UBE2D4, UBE2E1, UBE2E2, UBE2E3, UBE2G1, UBE2G2, UBE2J1, UBE2J2, UBE4B, UBQLN1, UBQLN2, UBQLN3, UBQLN4, UBQLNL, UBXN4, UBXN6, UFD1, UGGT1, UGGT2, USP14, VCP, WFS1, XBP1, YOD1

Column: Table_13.XLSX-ER-UPR-Input-42_genes-common-Input_gene_list_42_ER_UPR_genes
Caption: (**Supplementary Table S13**)  Click here for additional data file
Genes (42): ATXN3, BAG2, BAK1, BAX, BET1, CCT4, COPB2, DERL2, DNAJA1, DNAJC1, EIF2S1, ERP29, EXTL2, FKBP14, GMPPB, HLA-A, HLA-F, HLA-G, KDELR3, LMNA, MAN2B1, MANF, NANS, NR3C1, PDIA6, PFDN2, PGM3, PLAA, RBX1, RPN2, SEC24D, SHC1, SRPRB, SSR2, SSR4, TAP1, TMED9, UBE2I, UBE2J1, VCP, XBP1, YIF1A
